Paper: PMC10770509
Gene lists read by software from the paper's tables and supplementary files (Rummagene). Names were converted to human gene symbols, whatever the organism studied; row order is not kept.

Column: mmc2.xlsx-Table_S4-Unnamed_1
Caption: Multimedia component 2
Genes (115): G0S2, AK2, RNF166, FTH1, PFKFB3, NAGK, DDIT3, IL1B, PIGS, SSR3, SERPINA1, CORO1A, JCHAIN, CALM3, FLII, TAMALIN, CALM2, NFKBIA, SLC25A37, RPS3, CD74, IL4R, GOLGA2, PFKP, RACK1, RPS7, BTBD2, ARHGDIA, ATM, JUND, ACTB, GADD45B, SRSF2, SARAF, PITPNM1, CIRBP, PTGS2, MACROH2A1, JUN, HLA-F, MYD88, SAMHD1, HNRNPR, CXCL8, EIF3E, LILRA2, SGK1, PSME1, FLNA, ATF3, CCNL1, PABPC1, PPT1, PPP1CA, RPS11, ATP5F1A, CD44, NDUFB5, SOCS3, UBE2G2, HLA-A, NECAP1, EIF3F, PRKCSH, MBNL1, FOS, ZFP36L1, CALM1, CXCL16, RPL15, ASAH1, EIF4A2, NR4A2, PSME2, CTSB, ZEB2, EIF4A1, LILRA5, EEF1D, WARS1, EHBP1L1, UBE2E1, RBMX, TRA2B, MAZ, MZB1, CSF3R, HNRNPU, HBB, TNFAIP3, FOLR3, CFL1, FOSB, SMARCA2, MAP3K11, DAZAP2, NBR1, AAMP, APLP2, RGS1, HP1BP3, HSPA9, SOD2, PSAP, BSG, AATF, DERL3, LSP1, RPL8, CCL3, TKT, TYROBP, CHD2, ZNF33B, RPS23
